Paper: PMC11878898
Gene lists read by software from the paper's tables and supplementary files (Rummagene). Names were converted to human gene symbols, whatever the organism studied; row order is not kept.

Column: pone.0318676.s002.csv--Unnamed_0
Genes (397): A1BG, AARSD1, ABCF2, ABHD16A, ACAD11, ACE2, ACY1, ADORA2A, ADSL, AFAP1, AGAP5, AGAP6, AK1, ALDOA, ALG9, ALKBH6, AMACR, AMT, ANKHD1, AP3S2, APOBEC3D, AQP4, ARHGAP8, ARHGEF10, ARL6IP4, ARPC1B, AS3MT, ASNS, ATP1A1, ATP1A3, ATP5MG, ATP5PO, ATP6V0C, BABAM1, BACC1, BBS1, BCAP29, BCKDHA, BLOC1S1, BMP8A, BSCL2, BTBD19, C11orf98, C18orf32, C19orf33, C1orf50, C2, C2orf81, C7orf25, C8orf76, CALHM6, CALML4, CAMK1, CASTOR1, CASTOR2, CC2D2A, CCL14, CD302, CD68, CDC42EP2, CDK11A, CDK3, CDK5RAP3, CDRT4, CELF6, CENPS, CERKL, CFB, CFP, CHD1L, CHD4, CHKB, CHMP4A, CHN2, CHTF8, CKLF, CLEC4A, CLEC4G, CLN3, CNPY2, COG8, COQ8A, CORO7, COX16, COX6A1, COX8A, CPT1B, CRELD1, CRIP1, CRLS1, CSNK1A1, CSNK2A2, CSNK2B, CTBS, CTDNEP1, CTNND1, CTRL, CUZD1, CXorf65, DBNDD2, DDT, DEMA1, DERL3, DEXI, DGCR6, DHPS, DIABLO, DNAJC14, DNLZ, DYNLRB1, DYNLT4, ECE2, ECSCR, EEF1G, EGLN1, EGLN2, EIF4A1, EIF4EBP3, ELL3, EMC6, ERVK3-1, EVA1B, FAM229A, FAN1, FANCG, FDX2, FGD1, FGF11, FIP1L1, FKBP2, FLT3LG, FMC1, FNTB, FXYD1, GABARAP, GABRR2, GALNT4, GATC, GEMIN7, GGT1, GIMAP5, GNG10, GNG5, GOLGA7, GPRASP3, GPS2, GREP1, GRIP1, GTF2H4, H2AC7, H3C14, H3C4, HBD, HBE1, HBQ1, HCST, HDHD2, HELB, HERC3, HINT2, HLA-G, HLTF, HNRNPUL2, HSD17B1, IDS, IFI30, IFNAR2, IGF2, IGFLR1, IL10RB, IL24, IL2RG, ILK, INO80B, IPO4, IRF9, ITIH4, JMJD7, JTB, KCNS1, KIAA0408, KLRC4, KRIT1, KRTCAP2, KYAT1, LAT, LCN10, LDHB, LHFPL5, LILRA4, LIME1, LIN37, LOC102724594, LRCH4, LUC7L2, LY6G5B, LY6G6F, LZTR1, MAD1L1, MAP6D1, MDP1, MED17, MICOS10, MINDY4, MLLT11, MRM2, MRPL12, MRPL2, MRPL38, MRPL46, MRPL53, MRPS24, MRPS28, MSANTD7, MT1X, MTCP1, MTFP1, MTG1, MTHFS, MUSTN1, MUTYH, MYG1, NBPF19, NDST2, NDUFA11, NDUFA13, NDUFA7, NDUFA9, NDUFB8, NDUFC2, NDUFS7, NDUFV2, NEDD8, NGRN, NHEJ1, NICN1, NME2, NOP2, NOTCH2NLA, NPFF, NREP, NRN1L, NUDT3, NUPR1, NUSAP1, OGFOD2, OPRL1, OR4D1, PABPN1, PAGR1, PAOX, PARL, PCBP1, PDCD6, PDF, PET100, PFDN5, PIK3R2, PILRB, PLA2G4B, PLGLB2, PLSCR3, PMF1, POLA2, POLD4, POLR2F, POMK, PRC1, PRORP, PRPF18, PSEN2, PSENEN, PSMA1, PSMA2, PSMA6, PSMB10, PSMD9, PTCD1, PTP4A1, PTRH1, PXMP2, RAB13, RAB24, RAB43, RAB4B, RAB5C, RAB5IF, RABAC1, RAD50, RAF1, RAVER1, RBM4, RELL1, RNASE4, RNASEH2A, RNASEK, RNF31, RPL17, RPL26, RPL36A, RPP21, RPS10, RPS15A, RPS17, RTEL1, RWDD3, SAP25, SARNP, SARS2, SDHA, SDHAF2, SELENOH, SENP3, SEPTIN5, SERPINA3, SGSM3, SH3BGR, SHPK, SLC13A4, SLC25A10, SLC25A32, SLC35D2, SLC39A1, SLC71A1, SLFN14, SMARCE1, SNAP23, SNRPN, SNX15, SPICE1, SPNS1, SPOUT1, SPRN, SPSB3, SRCAP, SRSF1, SRXN1, ST6GALNAC6, STBD1, STIMATE, STRADA, SUPT4H1, TAF10, TAP2, TAX1BP3, TBC1D30, TEN1, TGM3, TICAM2, TJP2, TLR9, TM9SF1, TMBIM4, TMED1, TMEM141, TMEM256, TMEM265, TMEM35B, TNFRSF6B, TNFSF13, TOMM5, TOMM6, TRAPPC5, TRAPPC6B, TREX1, TRIM34, TSFM, TSSK3, TTC4, TXNDC12, TXNDC5, UBAP1L, UBE2E1, UBE2V1, UCHL3, UPK3BL1, UQCR10, UQCR11, USP50, UTP14C, VARS2, VKORC1, VPS33B, VTI1B, VXN, WBP1, WDR45, WDR83OS, ZBTB9, ZFPL1, ZGPAT, ZNF20, ZNF23, ZNF410, ZNF564, ZNF57, ZSCAN32
